Source: Rummagene, which extracts columns of genes from supplementary tables. Genes are given as human symbols even where the study used another organism, and not in the table's order.

Genes (15): SLC25A30 SLC25A14 MTCH2 SLC25A39 SLC25A43 SLC25A46 SLC25A51 SLC25A16 SLC25A27 SLC25A44 MTCH1 SLC25A47 SLC25A35 SLC25A40 SLC25A34
Column: v1.xml-Table_6-SYM

Paper: PMC4318503
